Paper: PMC13806175
Gene lists read by software from the paper's tables and supplementary files (Rummagene). Names were converted to human gene symbols, whatever the organism studied; row order is not kept.

Column: v1.xml-Table_1-Name
Genes (10): GSTA3, AKAP12, TRPA1, EDAR, GABRA2, SLCO1B3, MAOB, SLC47A1, LDHA, F2
